Source: Rummagene, which extracts columns of genes from supplementary tables. Genes are given as human symbols even where the study used another organism, and not in the table's order.

Genes (19): FURIN ARID5B MIDEAS AXIN1 ITGAL HPS4 MYO1G AHRR GPR55 SRM CPOX TAOK3 FGF23 ZMYND8 CLDND1 PRRC2B ACLY NEK6 MKNK2
Column: CAC2-43-290-s001.docx-3-Supplementary_Table_S4_Association_of_SDOH-associated_CpG_sites_with_risk_of_pulmonary_diffusion_deficits_in_survivors_of_European-ancestry_PFDR_0_05_3
Caption: association between SDOHs and risk of impaired pulmonary functions. The methods are described in **Supplementary Methods**  SUPPORTING INFORMATION  Click here for additional data file

Paper: PMC9926953
